Paper: PMC9023761
Source: Rummagene, which extracts columns of genes from supplementary tables. Genes are given as human symbols even where the study used another organism, and not in the table's order.

Column: DataSheet1.docx-3-Gene_Name
Caption: Click here for additional data file
Genes (6): FABP3, FKBP1B, HOMER1, PIK3CA, PIK3CG, VCAN
